Source: Rummagene, which extracts columns of genes from supplementary tables. Genes are given as human symbols even where the study used another organism, and not in the table's order.

Genes (65): ABCC6 BCAR1 BCL2 CALM1 CARD11 CASP6 CCND1 CIT CKB CNIH3 CYB5R3 DGKI DNAJB1 EGF EGR1 EIF4G1 FOS GAA GABRA5 GLUL GREM1 HBA1 HBA2 HBB HOGA1 HSPB1 IL1B ITGB2 JUN KCNK5 KLF4 KLF6 LYZ MAP2K3 MAPKAPK2 MERTK MPO MYH11 MYH9 NR4A1 PALM PEX7 PFKFB3 PGA5 PLA2G4A PLA2G6 PLCH2 PLXNA2 PLXNA4 PPIF PTPRG PYGB RERE RHOB RNASE1 RNLS S1PR4 SDC4 SLC18A1 SOX3 SRSF5 TGM2 TPM1 TPM4 TRPM5
Column: CTM2-12-e1006-s008.xlsx-network_analysis_table-Label
Caption: the expression and methylation status of these genes were displayed using Cytoscape software (Table **S7**)  Supporting Information  Click here for additional data file

Genes (57): ABCC6 BCAR1 BCL2 CALM1 CARD11 CASP6 CCND1 CIT CKB CNIH3 CYB5R3 DGKI DNAJB1 EGF EGR1 EIF4G1 FOS GAA GLUL GREM1 HOGA1 HSPB1 IL1B ITGB2 JUN KCNK5 KLF6 LYZ MAP2K3 MAPKAPK2 MERTK MPO MYH11 MYH9 NR4A1 PALM PFKFB3 PGA5 PLA2G4A PLA2G6 PLCH2 PLXNA2 PLXNA4 PPIF PTPRG PYGB RERE RHOB RNASE1 RNLS S1PR4 SLC18A1 SRSF5 TGM2 TPM1 TPM4 TRPM5
Column: CTM2-12-e1006-s008.xlsx-cytoscape-shared_name
Caption: the expression and methylation status of these genes were displayed using Cytoscape software (Table **S7**)  Supporting Information  Click here for additional data file

Genes (58): ABCC6 ATP8A2 BCAR1 BCL2 CALM1 CARD11 CASP6 CCND1 CIT CKB CNIH3 CYB5R3 DGKI DNAJB1 EGF EGR1 EIF4G1 FOS GAA GLUL GREM1 HOGA1 HSPB1 IL1B ITGB2 JUN KCNK5 KLF6 LYZ MAP2K3 MAPKAPK2 MERTK MPO MYH11 MYH9 NR4A1 PALM PFKFB3 PGA5 PLA2G4A PLA2G6 PLCH2 PLXNA2 PLXNA4 PPIF PTPRG PYGB RERE RHOB RNASE1 RNLS S1PR4 SLC18A1 SRSF5 TGM2 TPM1 TPM4 TRPM5
Column: CTM2-12-e1006-s008.xlsx-cytoscape-name
Caption: the expression and methylation status of these genes were displayed using Cytoscape software (Table **S7**)  Supporting Information  Click here for additional data file

Genes (770): AACS AAK1 AARS1 AARS2 ABL1 ABL2 ACACA ACACB ACLY ACSBG1 ACSBG2 ACSF2 ACSL1 ACSL3 ACSL4 ACSL5 ACSL6 ACSM1 ACSM2A ACSM2B ACSM3 ACSM4 ACSM5 ACSM6 ACSS1 ACSS2 ACSS3 ACVR1 ACVR1B ACVR1C ACVR2A ACVR2B ACVRL1 ADCY1 ADCY10 ADCY2 ADCY3 ADCY4 ADCY5 ADCY6 ADCY7 ADCY8 ADCY9 ADK AGK AK1 AK2 AK4 AK5 AK6 AK7 AK8 AK9 AKT1 AKT2 AKT3 ALDH18A1 ALK AMHR2 ANKK1 ARAF ASNS ASS1 ATM ATR AURKA AURKB AURKC AXL BCKDK BCR BLK BMP2K BMPR1A BMPR1B BMPR2 BMX BRAF BRSK1 BRSK2 BTK BUB1 BUB1B BUB1B-PAK6 C8orf44-SGK3 CAD CAMK1 CAMK1D CAMK1G CAMK2A CAMK2B CAMK2D CAMK2G CAMK4 CAMKK1 CAMKK2 CARNS1 CARS1 CARS2 CASK CDC42BPA CDC42BPB CDC42BPG CDC7 CDK1 CDK10 CDK11A CDK11B CDK12 CDK13 CDK14 CDK15 CDK16 CDK17 CDK18 CDK19 CDK2 CDK20 CDK3 CDK4 CDK5 CDK6 CDK7 CDK8 CDK9 CDKL1 CDKL2 CDKL3 CDKL4 CDKL5 CERK CGAS CHEK1 CHEK2 CHKA CHKB CHUK CIITA CILK1 CIT CKB CKM CKMT1A CKMT1B CKMT2 CLK1 CLK2 CLK3 CLK4 CLP1 CMPK1 CMPK2 COASY CPS1 CSF1R CSK CSNK1A1 CSNK1A1L CSNK1D CSNK1E CSNK1G1 CSNK1G2 CSNK1G3 CSNK2A1 CSNK2A2 CSNK2A3 CTPS1 CTPS2 DAPK1 DAPK2 DAPK3 DARS1 DARS2 DCAF1 DCK DCLK1 DCLK2 DCLK3 DDR1 DDR2 DGKA DGKB DGKD DGKE DGKG DGKH DGKI DGKK DGKQ DGKZ DGUOK DIP2A DMPK DPH6 DSTYK DTYMK DYRK1A DYRK1B DYRK2 DYRK3 DYRK4 EARS2 EGFR EIF2AK1 EIF2AK2 EIF2AK3 EIF2AK4 ENPP1 ENPP3 ENTPD1 ENTPD3 ENTPD8 EPHA1 EPHA10 EPHA2 EPHA3 EPHA4 EPHA5 EPHA6 EPHA7 EPHA8 EPHB1 EPHB2 EPHB3 EPHB4 EPHB6 EPRS1 ERBB2 ERBB3 ERBB4 ERN1 ERN2 ETNK1 ETNK2 FAM20C FARS2 FARSA FARSB FASTK FCSK FER FES FGFR1 FGFR2 FGFR3 FGFR4 FGR FLAD1 FLT1 FLT3 FLT4 FPGS FPGT-TNNI3K FRK FYN GAK GALK1 GALK2 GARS1 GART GATB GATC GCK GCLC GK GK2 GK5 GLUL GLYCTK GMPS GNE GPHN GRK1 GRK2 GRK3 GRK7 GSK3A GSK3B GSS GUK1 HARS1 HARS2 HASPIN HCK HIPK1 HIPK2 HIPK3 HIPK4 HK1 HK2 HK3 HKDC1 HLCS HUNK IARS1 IARS2 IDNK IGF1R IKBKB IKBKE ILK INSR INSRR IP6K1 IP6K2 IP6K3 IPMK IPPK IRAK1 IRAK2 IRAK3 IRAK4 ITK ITPK1 ITPKA ITPKB ITPKC JAK1 JAK2 JAK3 KALRN KARS1 KDR KHK KIT KSR2 LARS1 LARS2 LATS1 LATS2 LCK LIG1 LIG3 LIG4 LIMK1 LIMK2 LMTK1 LMTK2 LMTK3 LRRK1 LRRK2 LTK LYN MAK MAP2K1 MAP2K2 MAP2K3 MAP2K4 MAP2K5 MAP2K6 MAP2K7 MAP3K1 MAP3K10 MAP3K11 MAP3K12 MAP3K13 MAP3K14 MAP3K15 MAP3K19 MAP3K2 MAP3K20 MAP3K21 MAP3K3 MAP3K4 MAP3K5 MAP3K6 MAP3K7 MAP3K8 MAP3K9 MAP4K1 MAP4K2 MAP4K3 MAP4K4 MAP4K5 MAPK1 MAPK10 MAPK11 MAPK12 MAPK13 MAPK14 MAPK15 MAPK3 MAPK4 MAPK6 MAPK7 MAPK8 MAPK9 MAPKAPK2 MAPKAPK3 MAPKAPK5 MARK1 MARK2 MARK3 MARK4 MARS1 MARS2 MAST1 MAST2 MAST3 MAST4 MASTL MAT1A MAT2A MAT2B MATK MCCC1 MCCC2 MELK MERTK MET MINK1 MKNK1 MKNK2 MLKL MMAB MOCS3 MOK MOS MST1R MTHFD1 MTHFD1L MTHFS MTOR MTPAP MUSK MVD MVK MYLK MYLK2 MYLK3 MYLK4 MYO3A MYO3B NADK NADK2 NADSYN1 NAGK NAPRT NARS1 NARS2 NAXD NEK1 NEK10 NEK11 NEK2 NEK3 NEK4 NEK5 NEK6 NEK7 NEK8 NEK9 NIM1K NLK NME1 NME1-NME2 NME2 NME3 NME4 NME6 NME7 NMNAT1 NMNAT2 NMNAT3 NMRK1 NMRK2 NRK NTPCR NTRK1 NTRK2 NTRK3 NUAK1 NUAK2 NUDT2 NUDT5 OAS1 OAS2 OAS3 OBSCN OPLAH OXSR1 PAICS PAK1 PAK2 PAK3 PAK4 PAK5 PAK6 PANK1 PANK2 PANK3 PAPOLA PAPOLB PAPOLG PAPSS1 PAPSS2 PARS2 PASK PBK PC PCCA PCCB PDGFRA PDGFRB PDIK1L PDK1 PDK2 PDK3 PDK4 PDPK1 PDXK PEAK1 PFAS PFKFB1 PFKFB2 PFKFB3 PFKFB4 PFKL PFKM PFKP PGK1 PGK2 PHKG1 PHKG2 PI4K2A PI4K2B PI4KA PI4KB PIK3C2A PIK3C2B PIK3C2G PIK3C3 PIK3CA PIK3CB PIK3CD PIK3CG PIK3R4 PIKFYVE PIM1 PIM2 PIM3 PINK1 PIP4K2A PIP4K2B PIP4K2C PIP5K1A PIP5K1B PIP5K1C PIP5KL1 PKDCC PKLR PKM PKMYT1 PKN1 PKN2 PKN3 PLK1 PLK2 PLK3 PLK4 PMVK PNCK PNKP POLR1A POLR1B POLR2A POLR2B POLR3A POLR3B POLRMT POMK PPCS PPIP5K1 PPIP5K2 PRAG1 PRKAA1 PRKAA2 PRKACA PRKACB PRKACG PRKCA PRKCB PRKCD PRKCE PRKCG PRKCH PRKCI PRKCQ PRKCZ PRKD1 PRKD2 PRKD3 PRKDC PRKG1 PRKG2 PRKX PRP4K PRPS1 PRPS1L1 PRPS2 PSKH1 PSKH2 PSTK PTK2 PTK2B PTK6 PTK7 QARS1 QRSL1 RAF1 RARS1 RARS2 RBKS RET RFK RIMKLA RIMKLB RIOK1 RIOK2 RIOK3 RIPK1 RIPK2 RIPK3 RIPK4 ROCK1 ROCK2 ROR1 ROR2 ROS1 RPS6KA1 RPS6KA2 RPS6KA3 RPS6KA4 RPS6KA5 RPS6KA6 RPS6KB1 RPS6KB2 RSKR RTCA RYK SARS1 SARS2 SBK1 SBK2 SBK3 SEPHS1 SEPHS2 SGK1 SGK2 SGK3 SHPK SIK1 SIK2 SIK3 SLC27A2 SLC27A5 SLK SMG1 SNRK SPEG SPHK1 SPHK2 SRC SRMS SRPK1 SRPK2 SRPK3 ST20-MTHFS STK10 STK11 STK16 STK17A STK17B STK24 STK25 STK26 STK31 STK32A STK32B STK32C STK33 STK35 STK36 STK38 STK38L STK39 STK40 STYK1 SUCLA2 SUCLG1 SUCLG2 SYK TAF1 TAF1L TAOK1 TAOK2 TAOK3 TARS1 TARS2 TARS3 TBK1 TEC TEK TENT2 TENT4A TENT4B TENT5C TENT5D TESK1 TESK2 TGFBR1 TGFBR2 TIE1 TK1 TK2 TKFC TLK1 TLK2 TNIK TNK1 TNK2 TNNI3K TP53RK TPK1 TPTEP2-CSNK1E TRIO TRNT1 TRPM6 TRPM7 TSSK1B TSSK2 TSSK3 TSSK4 TSSK6 TTBK1 TTBK2 TTK TTL TTN TUT1 TXK TYK2 TYRO3 UCK1 UCK2 UCKL1 UHMK1 ULK1 ULK2 ULK3 ULK4 VARS1 VARS2 VRK1 VRK2 VRK3 WARS1 WARS2 WEE1 WEE2 WHR1 WNK1 WNK2 WNK3 WNK4 XYLB YARS1 YARS2 YES1 ZAP70
Column: CTM2-12-e1006-s004.xlsx-Metabolites_associated_protein-ATP
Caption: Supporting Information  Click here for additional data file

Genes (254): AASDH AASDHPPT AASS ACADS ADCY1 ADCY2 ADCY3 ADCY4 ADCY5 ADCY6 ADCY7 ADCY8 ADCY9 ADH1A ADH1B ADH1C ADH4 ADH5 ADH6 ADH7 AKR1A1 AKR1B1 AKR1B10 AKR1C1 AKR1C2 AKR1C3 AKR1C4 ALDH1A1 ALDH1A2 ALDH1A3 ALDH1B1 ALDH2 ALDH3A1 ALDH3A2 ALDH3B1 ALDH3B2 ALDH4A1 ALDH5A1 ALDH6A1 ALDH7A1 ALDH8A1 ALDH9A1 AMT ART1 ART3 ART4 ART5 ASPDH BDH1 BDH2 BLVRA BLVRB BST1 CD38 COXFA4 COXFA4L2 CRYL1 CRYM CYB5B CYB5R1 CYB5R2 CYB5R3 CYB5R4 CYB5R5 CYP1A1 CYP1A2 CYP1B1 CYP2A13 CYP2C18 CYP2C8 CYP2D6 CYP2D7 CYP2F1 CYP2J2 CYP2S1 CYP3A43 CYP3A5 CYP3A7 CYP3A7-CYP3A51P CYP4A11 CYP4A22 CYP4B1 CYP4F11 CYP4F12 CYP4F8 CYP4X1 CYP4Z1 DHCR7 DHFR DHFR2 DHPS DHRS11 DHRS9 DHTKD1 DLAT DLD DLST DUOX1 DUOX2 ECSIT EHHADH ENPP1 ENPP3 FAXDC2 G6PD GALE GAPDH GAPDHS GCSH GLUD1 GLUD2 GMDS GPD1 GPD1L GRHPR GSR H6PD HADH HADHA HIBADH HPGD HSD11B1 HSD11B2 HSD17B1 HSD17B10 HSD17B12 HSD17B2 HSD17B3 HSD17B4 HSD17B6 HSD17B7 HSD17B8 HSD3B1 HSD3B2 HSD3B7 IDH3A IDH3B IDH3G IMPDH1 IMPDH2 ISYNA1 LDHA LDHAL6A LDHAL6B LDHB LDHC LOC107987478 LOC107987479 MDH1 MDH2 ME1 ME2 ME3 MSMO1 MT-ND1 MT-ND2 MT-ND3 MT-ND4 MT-ND4L MT-ND5 MT-ND6 MTARC2 MTHFD1 MTHFD2 MTHFD2L MTHFR NADK NADSYN1 NAXD NDUFA1 NDUFA10 NDUFA11 NDUFA12 NDUFA13 NDUFA2 NDUFA3 NDUFA5 NDUFA6 NDUFA7 NDUFA8 NDUFA9 NDUFAB1 NDUFAF1 NDUFAF2 NDUFAF4 NDUFB1 NDUFB10 NDUFB11 NDUFB2 NDUFB3 NDUFB4 NDUFB5 NDUFB6 NDUFB7 NDUFB8 NDUFB9 NDUFC1 NDUFC2 NDUFS1 NDUFS2 NDUFS3 NDUFS4 NDUFS5 NDUFS6 NDUFS7 NDUFS8 NDUFV1 NDUFV2 NDUFV3 NMNAT1 NMNAT2 NMNAT3 NNT NOCT NQO1 NSDHL NUDT12 NUDT7 NXN NXNL2 OGDH OGDHL PARP1 PARP2 PARP3 PARP4 PDHA1 PDHA2 PDHB PGD PHGDH PRODH PTGR1 PTGR2 PTGR3 PYCR1 PYCR2 PYCR3 QDPR RDH5 SC5D SCCPDH SDR16C5 SIRT1 SIRT6 SORD TGDS TNKS TNKS2 TYR UGDH UROC1 UXS1 XDH
Column: CTM2-12-e1006-s004.xlsx-Metabolites_associated_protein-NADH
Caption: Supporting Information  Click here for additional data file

Genes (119): ACER1 ACER2 ACOT1 ACOT2 ACOT4 ACOT7 ACOT8 ACY1 ACY3 ACYP1 ACYP2 ALOX12 ALOX12B ALOX15 ALOX15B ALOX5 ASAH1 ASAH2 ASAH2B ASPA ASPG BAAT BCHE CEL CES1 CES2 CES3 CES5A CLC CPT1B CYP19A1 CYP1A1 CYP1A2 CYP1B1 CYP2A13 CYP2A6 CYP2A7 CYP2B6 CYP2C18 CYP2C19 CYP2C8 CYP2C9 CYP2D6 CYP2D7 CYP2E1 CYP2F1 CYP2J2 CYP2S1 CYP2U1 CYP3A4 CYP3A43 CYP3A5 CYP3A7 CYP3A7-CYP3A51P CYP4A11 CYP4A22 CYP4B1 CYP4F11 CYP4F12 CYP4F2 CYP4F22 CYP4F3 CYP4F8 CYP4X1 CYP4Z1 FAAH FAAH2 FASN HIPK1 JMJD7-PLA2G4B LGALS13 LIPC LIPE LIPF LIPG LOC107987478 LOC107987479 LPL OXER1 PLA2G10 PLA2G12A PLA2G12B PLA2G1B PLA2G2A PLA2G2C PLA2G2D PLA2G2E PLA2G2F PLA2G3 PLA2G4A PLA2G4B PLA2G4C PLA2G4D PLA2G4E PLA2G4F PLA2G5 PLA2G6 PLAAT3 PLB1 PLIN2 PNLIP PNLIPRP1 PNLIPRP2 PNLIPRP3 PNPLA2 PNPLA3 PNPLA4 PNPLA6 PNPLA8 PPARG PTGS1 PTGS2 SLC27A1 SLC27A3 SLC27A4 SLC27A6 SLCO2A1 THEM4 THEM5
Column: CTM2-12-e1006-s004.xlsx-Metabolites_associated_protein-arachidonate
Caption: Supporting Information  Click here for additional data file

Genes (91): AADAT AASS ABAT AGXT AGXT2 ALDH18A1 ALDH4A1 ASNS BCAT1 BCAT2 CAD CTPS1 CTPS2 DNPEP EARS2 ENPEP EPRS1 FOLH1 FPGS FTCD GAD1 GAD2 GATB GATC GCLC GCLM GFPT1 GFPT2 GGCX GGH GGT1 GGT5 GGT6 GGT7 GLS GLS2 GLUD1 GLUD2 GLUL GMPS GOT1 GOT1L1 GOT2 GPT GPT2 GRIA1 GRIA2 GRIK1 GRIK2 GRIK3 GRIN1 GRIN2A GRIN2B GRIN2C GRIN2D GRIN3A GRIN3B GRM1 GRM4 GRM7 GRM8 GSR GSS KYAT1 KYAT3 LGSN LOC102724197 NAALAD2 NAALADL1 NAALADL2 NADSYN1 NAGS OAT OPLAH PFAS PPAT PSAT1 QRSL1 RIMKLA RIMKLB SLC16A1 SLC16A10 SLC1A1 SLC1A2 SLC1A3 SLC1A6 SLC1A7 SLC25A18 SLC25A22 SLC7A11 TAT
Column: CTM2-12-e1006-s004.xlsx-Metabolites_associated_protein-L-glutamic_acid
Caption: Supporting Information  Click here for additional data file

Genes (79): ACER1 ACER2 ACOT1 ACOT2 ACOT4 ACOT7 ACOT8 ACSBG1 ACSBG2 ACSL1 ACSL3 ACSL4 ACSL5 ACSL6 ACY1 ACY3 ACYP1 ACYP2 ASAH1 ASAH2 ASAH2B ASPA ASPG BAAT BCHE CEL CES1 CES2 CES3 CES5A CLC CPT1B FASN HIPK1 LGALS13 LIPC LIPE LIPF LIPG LPL LYPLA1 LYPLA2 OLAH PLA2G10 PLA2G12A PLA2G1B PLA2G2A PLA2G2D PLA2G2E PLA2G2F PLA2G3 PLA2G4A PLA2G4B PLA2G4C PLA2G4D PLA2G4E PLA2G4F PLA2G5 PLA2G6 PLB1 PLIN2 PNLIP PNLIPRP1 PNLIPRP2 PNLIPRP3 PNPLA2 PNPLA3 PNPLA4 PNPLA6 PNPLA8 PPARG PPT1 PPT2 SLC27A1 SLC27A3 SLC27A4 SLC27A6 THEM4 THEM5
Column: CTM2-12-e1006-s004.xlsx-Metabolites_associated_protein-C16_0
Caption: Supporting Information  Click here for additional data file

Genes (68): ACER1 ACER2 ACOT1 ACOT2 ACOT4 ACOT7 ACOT8 ACY1 ACY3 ACYP1 ACYP2 ASAH1 ASAH2 ASAH2B ASPA ASPG BAAT BCHE CEL CES1 CES2 CES3 CES5A CLC CPT1B FASN HIPK1 LGALS13 LIPC LIPE LIPF LIPG LPL OLAH PLA2G10 PLA2G12A PLA2G1B PLA2G2A PLA2G2D PLA2G2E PLA2G2F PLA2G3 PLA2G4A PLA2G4B PLA2G4C PLA2G4D PLA2G4E PLA2G4F PLA2G5 PLA2G6 PLB1 PLIN2 PNLIP PNLIPRP1 PNLIPRP2 PNLIPRP3 PNPLA2 PNPLA3 PNPLA4 PNPLA6 PNPLA8 PPARG SLC27A1 SLC27A3 SLC27A4 SLC27A6 THEM4 THEM5
Column: CTM2-12-e1006-s004.xlsx-Metabolites_associated_protein-C18_0
Caption: Supporting Information  Click here for additional data file

Genes (63): ALDH5A1 ALKBH1 ALKBH2 ALKBH4 ASPH BBOX1 EGLN1 EGLN2 EGLN3 HIF1AN HR HSD17B6 KDM2A KDM2B KDM3A KDM3B KDM4A KDM4B KDM4C KDM4D KDM4E KDM5A KDM5B KDM5C KDM5D KDM6A KDM6B KDM7A KDM8 OXCT1 OXCT2 P3H1 P3H2 P3H3 P4HA1 P4HA2 P4HA3 P4HTM PHF8 PHYH PLOD1 PLOD2 PLOD3 RIOX1 RIOX2 SDHA SDHB SDHC SDHD SLC13A1 SLC13A2 SLC13A3 SLC25A10 SUCLA2 SUCLG1 SUCLG2 SUGCT TET1 TET2 TET3 TMLHE TYW5 UTY
Column: CTM2-12-e1006-s004.xlsx-Metabolites_associated_protein-Succinate
Caption: Supporting Information  Click here for additional data file

Genes (33): ABCB1 ABCB11 ABCC1 ABCC2 ABCC3 ABCC4 ACOT8 ADH1C CES1 COX4I1 COX5A COX5B COX6A2 COX6B1 COX6C COX7A1 COX7B COX7C COX8A FABP6 FECH MT-CO1 MT-CO2 MT-CO3 PLA2G1B SLC10A1 SLC10A2 SLC22A7 SLC27A5 SLCO1A2 SLCO1B1 SLCO1B3 SLCO4A1
Column: CTM2-12-e1006-s004.xlsx-Metabolites_associated_protein-CA
Caption: Supporting Information  Click here for additional data file

Genes (30): ACY1 ACY3 ADSS1 ADSS2 AGA ASNS ASPA ASPDH ASPG ASPH ASPNAT ASRGL1 ASS1 CAD DARS1 DARS2 GAD1 GAD2 GLUD1 GOT1 GOT1L1 GOT2 IL4I1 LYZ PAICS RNASE1 SLC16A10 SLC1A1 SLC25A12 SLC25A13
Column: CTM2-12-e1006-s004.xlsx-Metabolites_associated_protein-Asp
Caption: Supporting Information  Click here for additional data file

Genes (30): ASNS CAD CTPS1 CTPS2 F13A1 GATB GATC GFPT1 GFPT2 GLS GLS2 GLUL GLYATL1 GMPS KYAT1 NADSYN1 PFAS PPAT QRSL1 SLC16A10 SLC1A5 SLC38A3 SLC7A8 TGM1 TGM2 TGM3 TGM4 TGM5 TGM6 TGM7
Column: CTM2-12-e1006-s004.xlsx-Metabolites_associated_protein-Glutamine
Caption: Supporting Information  Click here for additional data file

Genes (27): ADPRH ARG1 ARG2 ART1 ART3 ART4 ART5 ASL ASS1 AZIN2 CARNS1 DDAH1 DDAH2 GATM NOS1 NOS2 NOS3 OTC PADI3 PADI4 RARS1 RARS2 SIRT6 SLC3A2 SLC7A1 SLC7A6 SLC7A7
Column: CTM2-12-e1006-s004.xlsx-Metabolites_associated_protein-L-arginine
Caption: Supporting Information  Click here for additional data file

Genes (30): ACOT1 ACOT2 ACOT4 ACOT7 ACOT8 BAAT ELOVL4 FADS1 FADS2 PLA2G10 PLA2G12A PLA2G12B PLA2G1B PLA2G2A PLA2G2D PLA2G2E PLA2G2F PLA2G3 PLA2G4A PLA2G4B PLA2G4C PLA2G4D PLA2G4E PLA2G4F PLA2G5 PLA2G6 PLAAT3 PLB1 SLC8A1 TRPV1
Column: CTM2-12-e1006-s004.xlsx-Metabolites_associated_protein-C18_3
Caption: Supporting Information  Click here for additional data file

Genes (27): AANAT AKR1C3 BUD23 DDC HEMK1 HTR1A HTR1B HTR1D HTR1E HTR1F HTR2A HTR2B HTR3A HTR3B HTR4 HTR5A HTR7 IDO1 IDO2 INMT MAOA MAOB METTL2B METTL6 PRMT3 SLC6A4 SP1
Column: CTM2-12-e1006-s004.xlsx-Metabolites_associated_protein-Serotonin
Caption: Supporting Information  Click here for additional data file

Genes (23): AASS BTD CARNS1 DOT1L EHMT1 EHMT2 EZH2 KARS1 KDM2A KDM2B KMT2A KMT2B KMT2C NSD1 NSD2 NSD3 PLOD1 PLOD2 PLOD3 PRDM2 SETD2 SETD7 SETDB1
Column: CTM2-12-e1006-s004.xlsx-Metabolites_associated_protein-lys
Caption: Supporting Information  Click here for additional data file

Genes (20): AKR1B1 ANG APRT BHMT CLYBL CNDP1 CPB1 CTDSP1 GNMT HS3ST3A1 IL4I1 ITPA MDH2 MIF PDE5A RNASE1 RNASE3 SLCO2B1 SRC UCK2
Column: CTM2-12-e1006-s004.xlsx-Metabolites_associated_protein-Citrate
Caption: Supporting Information  Click here for additional data file

Genes (20): ABHD14A-ACY1 ACY1 ALDH18A1 ARG1 ARG2 AZIN1 GATM OAT OAZ1 OAZ2 OAZ3 ODC1 OTC SLC25A15 SLC25A2 SLC7A1 SLC7A2 SLC7A3 SLC7A4 SLC7A6
Column: CTM2-12-e1006-s004.xlsx-Metabolites_associated_protein-L-Ornithine
Caption: Supporting Information  Click here for additional data file

Genes (16): BUD23 CARNS1 CNDP1 CNDP2 DDC HAL HARS1 HARS2 HDC HEMK1 METTL2B METTL6 NAT16 PRMT3 SLC16A10 SLC38A3
Column: CTM2-12-e1006-s004.xlsx-Metabolites_associated_protein-L-histidine
Caption: Supporting Information  Click here for additional data file

Genes (12): ASS1 DDAH1 DDAH2 NOS1 NOS2 NOS3 OTC PADI1 PADI2 PADI3 PADI4 PADI6
Column: CTM2-12-e1006-s004.xlsx-Metabolites_associated_protein-Citrulline
Caption: Supporting Information  Click here for additional data file

Genes (12): BAAT CSAD GAD1 GAD2 GADL1 GATM GGT1 GGT5 GGT6 GGT7 GLRA1 SLC6A6
Column: CTM2-12-e1006-s004.xlsx-Metabolites_associated_protein-taurine
Caption: Supporting Information  Click here for additional data file

Genes (11): ADSL ASL DBH FAH FAHD1 FH ME2 SDHA SDHB SDHC SDHD
Column: CTM2-12-e1006-s004.xlsx-Metabolites_associated_protein-Fumarate
Caption: Supporting Information  Click here for additional data file

Genes (10): ABCB11 ABCC3 CYP3A4 FABP6 SLC10A1 SLC10A2 SLCO1A2 SLCO1B1 SLCO1B3 SLCO4A1
Column: CTM2-12-e1006-s004.xlsx-Metabolites_associated_protein-HDCA
Caption: Supporting Information  Click here for additional data file

Genes (10): ACSM1 ACSM2A ACSM2B ACSM3 ACSM4 ACSM5 ACSM6 CPT2 CROT SLC25A20
Column: CTM2-12-e1006-s004.xlsx-Metabolites_associated_protein-Hexanoic_acid
Caption: Supporting Information  Click here for additional data file

Genes (10): AACS ADHFE1 ALDH2 BDH1 BDH2 FAH HMGCL HMGCLL1 OXCT1 OXCT2
Column: CTM2-12-e1006-s004.xlsx-Metabolites_associated_protein-Acetoacetate
Caption: Supporting Information  Click here for additional data file

Genes (5): LDHA LDHAL6A LDHAL6B LDHB LDHC
Column: CTM2-12-e1006-s004.xlsx-Metabolites_associated_protein-L-Lactic_acid
Caption: Supporting Information  Click here for additional data file

Genes (1751): AAGAB ABCA2 ABCC1 ABCC10 ABCC3 ABCC6 ABCF2 ABCG1 ABHD15 ABHD16A ABR ABTB1 ABTB3 ACAA1 ACAD10 ACADVL ACAP3 ACIN1 ACOT11 ACOT7 ACOT9 ACOX3 ACTB ACTG1 ACTN4 ACVR2B ACY3 ADAD2 ADAMTS12 ADAMTS14 ADAMTS2 ADAMTSL1 ADAR ADCY1 ADGRA1 ADGRA2 ADGRB1 ADGRB3 ADGRE2 ADGRE5 ADGRG5 ADGRL1 ADPRS AEBP1 AGBL4 AGO2 AGR2 AGRN AHNAK AHNAK2 AIF1 AKAP13 AKAP19 AKIRIN2 ALDH3B2 ALG12 ALG1L2 ALK ALKBH7 AMBRA1 AMDHD2 AMER1 AMIGO3 AMMECR1L AMPD2 ANGPT2 ANK1 ANK2 ANKHD1 ANKHD1-EIF4EBP3 ANKMY1 ANKRD24 ANKRD35 ANO2 ANO7 ANO8 ANTXR2 AP2M1 AP5Z1 APC2 APEH APH1A APLP2 APMAP APOBR APOL1 AQP6 AQP8 ARB2A ARF1 ARF6 ARFGAP1 ARGLU1 ARHGAP27 ARHGAP36 ARHGAP39 ARHGAP4 ARHGAP45 ARHGAP6 ARHGDIB ARHGEF10 ARHGEF16 ARHGEF18 ARHGEF40 ARID1A ARIH1 ARL14EPL ARL4D ARPC4-TTLL3 ARRDC1 ARRDC5 ASCC2 ASH1L ASPH ASS1 ASTN2 ASXL1 ATAD3B ATF3 ATF4 ATG16L2 ATG2A ATG4A ATOH8 ATP11A ATP1B1 ATP1B2 ATP2B4 ATP4B ATP6V0C ATP6V1A ATP6V1B2 ATXN1 ATXN1L AZGP1 AZIN2 B2M B3GALT1 B3GALT4 B3GNT3 B4GALNT2 B4GALNT3 B4GALT1 B9D2 BABAM2 BACH2 BAHD1 BAIAP2L1 BBS9 BCAR1 BCAS1 BCAS3 BCL2 BCL2L1 BEND3 BEX5 BGN BHLHE40 BIRC7 BLOC1S3 BNIP3L BOK BRCC3 BRD9 BRI3 BSG BSN BTBD2 BTBD9 C12orf60 C19orf67 C1QA C1QTNF4 C1orf52 C21orf58 C2CD2 C3orf22 C5AR2 C8B C9orf78 CABLES1 CABP7 CACNA1B CACNB3 CAGE1 CALM1 CALM2 CAMK2N2 CAMTA1 CANX CAP1 CAPN12 CAPZB CARD11 CARMIL2 CARNS1 CASP6 CASTOR2 CBFA2T3 CBY1 CCDC102A CCDC107 CCDC116 CCDC124 CCDC171 CCDC180 CCDC33 CCDC40 CCDC87 CCDC88C CCN1 CCND1 CCNL1 CCNL2 CCNO CCS CCSER1 CCT8L2 CD151 CD164 CD24 CD248 CD44 CD58 CD59 CD7 CD74 CD81 CDC23 CDC42BPB CDC42EP4 CDCP1 CDH12 CDH23 CDH24 CDK2AP2 CDKL1 CDKL4 CDKN1A CDKN1B CDS1 CEBPD CEBPG CECR2 CELF2 CELF4 CELSR1 CELSR3 CEP104 CEP170B CEP295NL CEP68 CERT1 CFAP100 CFAP221 CFAP74 CFAP92 CFL1 CHADL CHAF1A CHAMP1 CHCHD3 CHD1L CHMP1A CHMP1B CHMP4B CHMP6 CHPF CHRDL2 CHST11 CHST13 CHST3 CHTF18 CIC CILP CILP2 CIT CKAP2 CKB CLCN6 CLDN18 CLDN4 CLEC10A CLIC6 CLK4 CLSTN1 CLSTN3 CLTC CMC4 CMIP CMSS1 CMTM4 CNBP CNDP2 CNGB1 CNIH2 CNIH3 CNKSR3 CNPY3-GNMT CNTLN CNTN2 CNTN6 CNTNAP5 COG1 COL11A2 COL13A1 COL17A1 COL18A1 COL1A1 COL4A1 COL4A2 COL6A1 COL6A2 COL7A1 COL8A2 COLEC12 CORO7 CORO7-PAM16 COTL1 CPNE6 CPT1B CPTP CPZ CREBBP CREBZF CROCC CRTC2 CRY2 CS CSF1R CSF3R CSMD1 CSNK1D CSPG4 CSRNP1 CSRP1 CTBP1 CTDSP2 CTNNA1 CTNNA3 CTSB CTSD CTSE CTSS CUBN CUL9 CXXC5 CYB561 CYB5R3 CYP11B1 CYP27B1 CYP2U1 CYP4F11 CYP4F3 DAB1 DAB2IP DAG1 DAGLB DAP DAPK3 DAZAP2 DBF4B DBN1 DCAF12 DCAF12L2 DCAF7 DCLK3 DDB1 DDX11 DDX17 DDX24 DDX39A DDX39B DDX49 DDX5 DDX51 DDX54 DEF6 DEGS1 DENND1C DENND2B DES DEXI DGKI DGKK DGKQ DHCR7 DHFR DHH DHRS7 DHX32 DHX34 DIDO1 DIP2C DIRAS3 DLGAP1 DLGAP2 DLGAP4 DLX4 DMAC2 DMAP1 DMRT3 DMTN DNAAF5 DNAH2 DNAJB1 DNASE2 DND1 DNM3 DNMT1 DOCK1 DOK4 DOK7 DPP6 DPYSL4 DRC10 DRG2 DRP2 DSE DTWD2 DTX2 DUSP1 DUSP8 DVL1 DYRK2 DZIP3 EBF3 ECE1 ECE2 ECM1 EDF1 EEF1A1 EEF2 EFCC1 EGF EGFR EGLN2 EGR1 EHBP1L1 EHD1 EHD2 EHD4 EIF1 EIF2AK1 EIF2AK4 EIF3A EIF3B EIF3L EIF4A2 EIF4B EIF4E2 EIF4G1 EIF4H EMX1 ENG ENO3 ENPP2 ENPP6 ENTPD8 ENTREP3 EOLA2 EPB41 EPHB1 EPPK1 EPS15L1 EPX ERBB2 ERG ERGIC1 ERICH1 ERV3-1 ESRP2 EWSR1 EXOC7 EXOC8 EXOSC5 EXTL3 EZR FAM120C FAM124B FAM131A FAM171A2 FAM178B FAM32A FAM50A FAM50B FAM53A FAM53B FANCB FANK1 FASTK FAT4 FAXDC2 FBLL1 FBLN7 FBN3 FBRSL1 FBXL14 FBXL6 FBXO42 FBXO7 FBXW8 FCER2 FDXR FER1L5 FERMT3 FEZF2 FFAR4 FGD4 FHAD1 FILIP1L FKBP1C FKBP8 FKRP FLAD1 FLG2 FLNA FLOT1 FLRT1 FLT4 FMOD FNIP1 FOS FOSL2 FOXA1 FOXC2 FOXD4L3 FOXG1 FOXI2 FOXJ1 FOXK2 FOXO4 FOXP1 FRMD6 FRY FSCN2 FSTL1 FSTL5 FTH1 FTL FURIN FUT1 FUT3 FUT6 FYCO1 FZD2 FZD5 FZD8 FZD9 G0S2 GAA GABRA5 GABRB1 GABRG1 GAGE10 GALNT9 GANAB GAPDH GAREM1 GAS7 GATA4 GCAT GCOM1 GDI1 GFI1 GGA3 GIGYF1 GJB1 GJC2 GLIS3 GLTPD2 GLUL GMDS GNAI2 GNAL GNAS GNAZ GNB2 GNG7 GNMT GNS GOLGA1 GOLGA3 GOLIM4 GOLM1 GON4L GORASP1 GPC1 GPC3 GPC5 GPR132 GPR137 GPR142 GPR143 GPR158 GPR19 GPR35 GPRIN1 GPRIN2 GPSM1 GPX1 GRAMD1A GRAMD4 GRB10 GRB2 GREB1 GREM1 GREM2 GRIN1 GRK1 GRK2 GRM4 GRM7 GRM8 GRN GRWD1 GSE1 GSG1L GSK3B GSPT2 GSTA4 GSTT2B GTF3C2 GUCD1 GYPC H1-0 H1-1 H1-4 H2AC12 H2AC20 H2AC8 H2AJ H2BC12 H2BC21 H2BC5 H3-5 H3C6 H4C16 HARS1 HARS2 HAUS5 HBA1 HBA2 HBB HCAR1 HCAR3 HCFC1 HCN3 HCRTR1 HDAC4 HDAC5 HDGF HDX HEATR5B HELZ HELZ2 HEMGN HEMK2 HERC2 HEYL HIC2 HIP1R HIVEP3 HLA-A HLA-B HLA-DRA HLA-E HMBOX1 HMGA1 HMGB1 HMHB1 HNRNPA1L3 HNRNPAB HNRNPF HNRNPH1 HNRNPH2 HNRNPR HOGA1 HOOK2 HOXA3 HOXA7 HOXB3 HOXB8 HOXB9 HOXC10 HOXC4 HOXC5 HOXC6 HPCA HPS1 HPS4 HRH1 HRH3 HRNR HS6ST1 HSD17B1 HSP90AA1 HSP90AB1 HSPA12A HSPA1A HSPA1B HSPA1L HSPA5 HSPA8 HSPB1 HSPG2 HUWE1 HYAL1 HYAL2 HYOU1 IER2 IER3 IFI27 IFITM1 IFITM3 IGF1R IGF2BP2 IGFBP4 IGFBP5 IGH IGLL5 IGSF9B IKBKB IL13RA1 IL1B IL1RN IL2RB IL32 IL5RA ILDR2 ILF3 IMP3 INCENP INHA INO80D INPP5F INPPL1 INSC INTS1 INTS11 INTS6L IPMK IQCF1 IQCN IQSEC1 IRAK1 IRF9 ISG15 ITGA3 ITGA6 ITGA9 ITGAE ITGAL ITGAX ITGB1BP2 ITGB2 ITIH5 ITPRIPL2 ITSN1 JADE2 JAK3 JCAD JCHAIN JMJD8 JPH3 JUN JUNB JUND KANK1 KANSL1 KANSL3 KAT14 KCNA3 KCNAB2 KCNF1 KCNIP2 KCNIP4 KCNK15 KCNK5 KDELR2 KDM2B KDM4B KDM4D KDSR KHDC1 KIF1A KIF1C KIF26B KIFC1 KIR3DL2 KIRREL3 KISS1R KIZ KLC1 KLF13 KLF4 KLF5 KLF6 KLHL10 KLHL22 KLHL36 KLHL5 KMT2B KNTC1 KRT16 KRT18 KRT19 KRT4 KRT6A KRT6C KRT8 KSR1 L1CAM LAG3 LAMB2 LAMC3 LAMTOR1 LAPTM5 LARP1 LASP1 LATS2 LCN12 LCN2 LCP1 LDB1 LDHA LDLRAD3 LEFTY2 LGALS3BP LGALS9 LHX4 LIG1 LILRA6 LILRB4 LIME1 LIMS2 LIPE LIPF LITAF LLGL2 LMF2 LMNA LOC100507221 LOC105369669 LOC107986012 LRAT LRATD1 LRCH3 LRFN1 LRG1 LRP1 LRP1B LRP3 LRP5 LRRC25 LRRC34 LRRC37B LRRIQ4 LRRTM4 LRTM3 LRTOMT LSM7 LTBP2 LTBR LTK LUM LY6E LYPD5 LYZ LZTS3 MAB21L1 MACROD1 MACROH2A1 MAD1L1 MAEL MAF1 MAFK MAGEA6 MAGI1 MAGIX MAL MAMSTR MAN1B1 MAP1S MAP2K3 MAP3K11 MAP3K13 MAP3K15 MAP4 MAP7D2 MAPK12 MAPK8IP1 MAPKAPK2 MAZ MCAM MCC MCF2L MCL1 MCMDC2 MCPH1 MCRIP1 MCTP2 MDGA1 MECOM MEF2D MEGF9 MEN1 MERTK MEST MEX3B MEX3D MFAP4 MGAT1 MGAT2 MICOS10 MICOS10-NBL1 MIDN MIGA2 MIMS2 MINAR1 MINAR2 MISP MKRN2OS MKX MLEC MLLT1 MMP14 MMP2 MOCS1 MOGAT1 MOSPD2 MOV10 MPDU1 MPL MPO MPP1 MPRIP MRI1 MROH7 MRPL23 MRPL24 MRPL28 MRPL39 MRPS2 MTCH1 MTCL1 MTCP1 MTHFD2L MTPN MTSS2 MUC1 MUC16 MUC17 MUC19 MUC5AC MUC6 MUCL3 MVB12A MVB12B MXD4 MYADM MYBBP1A MYBPC2 MYEOV MYH11 MYH9 MYL12B MYL6 MYO10 MYO15A MYO18A MYO1F MYO7A MYO7B MYO9B MYOC MYOM2 MYORG MYT1 MYT1L MYZAP N4BP2L1 N4BP3 NAA11 NAA60 NAB2 NACAD NACC1 NALF2 NAP1L4 NAPB NAV3 NBEA NBEAL1 NCAPD2 NCOR2 NDE1 NDRG1 NDRG4 NDST2 NECAP2 NEDD9 NEMF NEURL1B NEXMIF NFAM1 NFATC4 NFE2L1 NFE2L3 NFIC NFIX NHERF4 NIBAN2 NKX2-6 NKX2-8 NLRP9 NOD1 NOMO1 NONO NOTCH2 NPLOC4 NPR2 NPTXR NR4A1 NRP2 NSF NT5DC3 NTM NTN4 NTNG2 NUAK1 NUBP2 NUCB1 NUCLEOLIN NUDCD3 NUDT12 NUDT16L1 NUMA1 NUP210L NXNL2 NYX OBSCN OBSL1 OGT OLIG3 OOEP OR1J2 OSBP2 OSBPL2 OSBPL3 OSGIN1 OTOF OTOG OTOP1 OXR1 P2RY11 P4HB PABPC1 PABPC3 PACSIN2 PALM PAPLN PAPPA PAQR6 PARD3 PARP10 PARP2 PARS2 PAX8 PBXIP1 PCBP1 PCDH1 PCDH10 PCDH19 PCDHA1 PCDHA10 PCDHA11 PCDHA12 PCDHA13 PCDHA2 PCDHA3 PCDHA4 PCDHA5 PCDHA6 PCDHA7 PCDHA8 PCDHA9 PCDHAC1 PCDHGA1 PCDHGA10 PCDHGA11 PCDHGA12 PCDHGA2 PCDHGA3 PCDHGA4 PCDHGA5 PCDHGA6 PCDHGA7 PCDHGA8 PCDHGA9 PCDHGB1 PCDHGB2 PCDHGB3 PCDHGB4 PCDHGB5 PCDHGB6 PCDHGB7 PCDHGC3 PCDHGC4 PCDHGC5 PCED1A PCNP PCNT PCNX1 PCNX3 PDE6B PDGFA PDLIM7 PDXDC1 PDZD2 PEG10 PELI2 PEMT PEX7 PFKFB3 PFN3 PGA5 PGAP6 PGC PGCKA1 PGK1 PHC2 PHETA1 PHF8 PHLDA3 PHLDB1 PHLDB3 PHLPP1 PHRF1 PHTF2 PHYKPL PIANP PIGQ PIGR PIGZ PIK3R5 PIM2 PIM3 PITPNC1 PITPNM1 PITX2 PKD1 PKN1 PKP3 PLA2G4A PLA2G6 PLCD3 PLCH2 PLEC PLEKHG5 PLEKHM2 PLEKHM3 PLIN5 PLXNA1 PLXNA2 PLXNA3 PLXNA4 PLXNB2 PLXNC1 PNKD PNMA2 PNPLA2 POGK POLA1 POLDIP2 POLE POLR1C POLR2F POM121 POM121C POTEI POU2AF2 POU5F1 POU5F1B PPAN PPAN-P2RY11 PPEF2 PPIF PPIL2 PPP1R12B PPP1R9B PPP3CC PPP6R1 PPP6R2 PPP6R3 PQBP1 PRAG1 PRDM16 PRDM8 PREB PRKACA PRKAG2 PRKAR1B PRKCZ PRKD2 PRKN PRMT2IP PROCR PROSER1 PRPF38B PRPS2 PRR22 PRRC2A PRRT2 PRRX2 PRSS23 PRSS36 PRSS53 PSAP PSAPL1 PSCA PSD3 PSD4 PSG4 PSMB8 PSMD10 PSMG4 PSTPIP1 PTBP1 PTCH1 PTH2 PTMA PTMS PTPA PTPN18 PTPRD PTPRF PTPRG PTPRN2 PTTG1IP PUF60 PUM1 PURA PYCR1 PYGB PYROXD1 R3HDM4 RAB11B RAB1B RAB20 RAB3GAP2 RAB5B RAB6A RABL6 RAC1 RAI1 RALBP1 RANBP17 RANBP2 RAP1GAP2 RARA RASA3 RASAL3 RASSF10 RASSF4 RBBP8NL RBM3 RBM4B RBMX RBP3 RECQL4 REEP5 RELA REPIN1 REPS2 RERE RGL2 RGMA RGS12 RGS14 RGS5 RGS7 RHBDD2 RHBDF2 RHBDL1 RHOA RHOB RHOC RHOG RHOT2 RHOU RLIM RNASE1 RNF112 RNF123 RNF157 RNF212 RNF25 RNF4 RNLS RNPS1 RORA RPGR RPL15 RPL26L1 RPL36A-HNRNPH2 RPL36AL RPL37 RPN1 RPRM RPS29 RPS3 RPS9 RPSA2 RPTOR RRP1B RSF1 RSPH14 RTL4 RTN3 RTP2 RUSC1 RUVBL1 RUVBL2 S100A10 S100A6 S100PBP S1PR1 S1PR4 SAC3D1 SAMD1 SARDH SASH1 SCAF1 SCAF11 SCARB1 SCARF2 SCART1 SCLY SCML1 SCNN1D SCRIB SDC4 SDHC SDK2 SDS SEC14L1 SECTM1 SEL1L3 SELENOW SEMA3B SEPHS2 SERF2 SERPINB6 SERPINH1 SESN2 SETBP1 SEZ6L SF3B5 SFMBT2 SGCE SH2B1 SH2D3C SH3D19 SH3PXD2A SH3RF2 SH3RF3 SH3TC1 SHANK1 SHE SHFL SHKBP1 SHOX2 SHROOM3 SIGLEC11 SIGLEC16 SIGLEC7 SIK3 SIRAL1 SKI SLC12A3 SLC12A7 SLC12A9 SLC13A3 SLC16A11 SLC16A8 SLC17A9 SLC18A1 SLC22A23 SLC25A34 SLC25A37 SLC25A41 SLC25A5 SLC26A9 SLC27A4 SLC27A6 SLC2A1 SLC33A2 SLC34A1 SLC35B2 SLC35E2B SLC35E4 SLC38A10 SLC39A1 SLC44A2 SLC47A2 SLC4A2 SLC51A SLC52A2 SLC5A4 SLC67A1 SLC7A2 SLC7A5 SLC9D1 SMG5 SMIM10L2B SMOC1 SNAPC4 SNED1 SNRK SNRPN SNX10 SNX6 SOCS3 SORCS1 SORCS2 SOS2 SOSTDC1 SOX10 SOX3 SOX30 SP140 SPARC SPATA2L SPATA33 SPECC1 SPEM1 SPINT1 SPNS2 SPRTN SPTBN1 SQSTM1 SRCAP SRGAP2 SRMS SRP19 SRPRA SRRM2 SRSF5 SRSF7 ST3GAL4 STAB1 STAG2 STARD13 STARD9 STAT6 STK11 STK11IP STK36 STK40 STON2 STOX2 STRADA STS STX11 STX16 STX5 SUDS3 SUPT6H SURF4 SUSD2 SUSD6 SV2C SYDE1 SYNE3 SYNGR2 SYNJ2 SYT8 TACSTD2 TAF1 TAF1C TAF7 TAGAP TAGLN TAGLN2 TALDO1 TAMALIN TAOK3 TAP1 TAPBP TAS2R38 TBC1D1 TBC1D10C TBC1D16 TBC1D2 TBC1D22A TBC1D30 TBC1D9B TBCD TBCEL TBKBP1 TBX3 TBX4 TCERG1L TCF3 TCF7L1 TCIRG1 TDRD10 TEDC2 TEKT2 TENT5C TET3 TEX14 TFE3 TFEB TG TGFBR2 TGIF1 TGM2 TGM6 THADA THAP4 THAP7 THBS1 THOC6 THSD4 TIE1 TIMM17B TIMP2 TKFC TLE3 TLNRD1 TMBIM1 TMBIM6 TMEM131 TMEM143 TMEM184A TMEM25 TMEM266 TMEM270 TMEM44 TMEM51 TMIGD2 TMOD1 TMPRSS2 TMPRSS4 TMSB4X TMTC1 TMUB1 TNC TNFRSF1A TNFRSF1B TNFRSF8 TNIP1 TNRC18 TNS1 TNS3 TNXB TOP1 TOX TP53I11 TP53I13 TPD52 TPM1 TPM3 TPM4 TPRN TRABD TRAF3 TRAK1 TRAPPC4 TRAPPC5 TRAPPC6A TRAPPC9 TRB TRHDE TRIM31 TRIM34 TRIM5 TRIM6-TRIM34 TRIM72 TRIM9 TRIO TRIP6 TRMT61A TRNP1 TRPC5 TRPM2 TRPM5 TRPV1 TSC22D1 TSEN54 TSPAN10 TSPAN33 TSPAN9 TSPO TSPOAP1 TSPYL1 TSPYL2 TSSC4 TTC28 TTC7B TTLL2 TTLL3 TTN TUBA1A TUBA1B TUBA1C TUBB TUBB2A TUBB4B TUBB6 TUFM TXNDC5 TXNIP TXNL4B TXNRD1 TYK2 UBALD2 UBASH3A UBB UBC UBD UBE2O UBE2Z UBXN11 UBXN6 UBXN8 UCN UGT3A1 UNC13C UNC13D UNC5CL UNC93B1 UPF1 UPK1A UQCRFS1 URM1 UROD USP11 USP13 USP19 USP20 USP35 UST VARS2 VAV2 VCL VCPKMT VDAC1 VEGFA VGLL4 VHL VIM VMAC VMP1 VPS16 VPS37B VPS9D1 VSIG2 VSIR VSTM2L WDR45 WDR47 WDR55 WDR90 WDR97 WDTC1 WFIKKN1 WFIKKN2 WFS1 WNK3 WNT10A WNT6 WNT7B WRNIP1 WWC3 WWOX WWP2 XBP1 XKR6 XPO5 XPO6 XRCC3 XXYLT1 YARS1 YBX3 YIF1B YJEFN3 YTHDF3 YWHAB YWHAZ YY1 ZACN ZAR1 ZBTB37 ZBTB4 ZBTB40 ZC3H12A ZC3H3 ZC3H4 ZDHHC11 ZDHHC15 ZFHX3 ZFP36 ZFP36L1 ZFP36L2 ZFR ZFTA ZFYVE21 ZGPAT ZKSCAN7 ZMIZ1 ZNF117 ZNF132 ZNF133 ZNF160 ZNF316 ZNF331 ZNF335 ZNF385B ZNF408 ZNF425 ZNF430 ZNF44 ZNF467 ZNF532 ZNF536 ZNF592 ZNF597 ZNF609 ZNF664 ZNF7 ZNF701 ZNF714 ZNF730 ZNF746 ZNF750 ZNF783 ZNF786 ZNF789 ZNF831 ZNF853 ZNF90 ZNHIT2 ZNRF3 ZNRF4 ZP1 ZRANB1 ZYG11B ZZEF1
Column: CTM2-12-e1006-s011.xlsx-POI_VS_CON_DMR_annotatio-geneID
Caption: to oxidative stress, response to chemical stress, reactive oxygen species and hydrogen peroxide (Table **S5**)  Supporting Information  Click here for additional data file

Paper: PMC9619222 (part 1 of 2)
